Gene lists read by software from the paper's tables and supplementary files (Rummagene). Names were converted to human gene symbols, whatever the organism studied; row order is not kept.

Genes (8): API5 BMI1 CASP7 EGR1 MORF4L1 PDCD10 PDCD4 SOCS1
Column: STEM-34-246-s004.docx-0-Predicted_target_gene_involved_in_cell_proliferation_or_apoptosis
Caption: Supporting Information  Click here for additional data file

Paper: PMC4982107
